Paper: PMC12764095
Gene lists read by software from the paper's tables and supplementary files (Rummagene). Names were converted to human gene symbols, whatever the organism studied; row order is not kept.

Column: 40001_2025_3630_MOESM2_ESM.docx-0-gene; 40001_2025_3630_MOESM2_ESM.docx-1-Gene
Genes (77): DUSP5 GGNBP2 CRIP2 WNT16 SERHL2 GMPR CAPRIN1 LY6E MYO15A PBXIP1 NOTCH3 SGCE S100A3 GMIP CHAF1A MMP2 TDP2 DSE ZBED5 PLA2G4A BHMT2 ID2 PSMB10 PIEZO2 SLC48A1 BBX SPR SLC25A46 ST6GALNAC4 SEC14L2 CDC50A TRIM24 DYRK2 SULF1 DPH5 DET1 SMPD1 CA9 PRKD3 DRP2 VPS4B GREM1 ATAD2 TLK2 PLD3 EEF1A1 POSTN WEE1 TNFAIP6 TMEM184B MGAT4B CRIPT DNPEP PAPOLA TMED7 PDGFRB PTMS ZNF302 LAMB2 YWHAB TRIM14 NDRG2 RFC4 TMEM50A SSR1 TM7SF2 SYNGR3 CDH11 CNBP CCR10 MTPAP CASP4 MICB EPS8 NAGA UBA3 SNX5
